Paper: PMC10807351
Source: Rummagene, which extracts columns of genes from supplementary tables. Genes are given as human symbols even where the study used another organism, and not in the table's order.

Column: CTI2-13-e1485-s001.pdf-11-Factor_1
Genes (28): ABCA3, AFF3, BTNL9, CACNA2D2, COL14A1, COL15A1, COL7A1, CP, CPXM2, CRTAC1, DIO2, FNDC1, GGTLC1, HSD17B6, LAMP3, LGI3, MS4A15, MYRF, PEBP4, PI15, PLA2G4F, SCD, SFRP4, SLC39A8, SLCO4C1, SPATA18, VEPH1, ZNF385B

Column: CTI2-13-e1485-s001.pdf-12-SFTPD
Genes (30): ACADL, ANXA3, CDH3, CHD9NB, CLXN, CTHRC1, CXCL14, EMP2, FAM216B, FASN, FHL2, GEM, GKN2, LRRK2, MFSD2A, MME, NAPSA, PCSK9, PLLP, SFTA2, SFTPA1, SFTPA2, SMAD6, SPOCK2, SSC5D, SULF1, TGFB3, THY1, TMEM100, TNNC1

Column: CTI2-13-e1485-s001.pdf-13-RTKN2
Genes (31): ALDH1A3, ASPN, CCDC17, CCDC170, CDHR4, CFAP263, CHST6, COL1A1, COL3A1, DAPK2, DNAH6, DNAH9, FAM167A, FBLN2, FMO5, HPSE2, LPCAT1, MLPH, NGFR, PDLIM4, PLCH2, PTGFRN, RSPH1, S100A2, SCEL, SDR16C5, SERPINF1, SNTN, STXBP6, SUSD2, UBXN10

Column: CTI2-13-e1485-s001.pdf-14-CA4
Genes (8): CD24, CDHR3, DNAH2, KCNE4, PRX, SFTPB, TP63, VIPR1

Column: CTI2-13-e1485-s001.pdf-15-Factor_2
Genes (13): CDS1, CIMAP3, CXCL17, EHF, ELAPOR1, FOXA1, IRX3, LDLRAD1, MET, PROM2, SLC44A4, TMC5, TRIM29

Column: CTI2-13-e1485-s001.pdf-16-ERBB3
Genes (24): AK7, BMPR1B, CAPS, CCDC17, CCDC78, CDHR4, CFTR, CHD9NB, DNAH2, ENKUR, FOXJ1, GRHL2, IRF6, KLF5, MUC15, RP1, RSPH1, RSPH4A, SCNN1B, SNTN, ST6GALNAC1, TJP3, WFDC2, ZMYND10

Column: CTI2-13-e1485-s001.pdf-17-EPB41L4B
Genes (24): ABCA13, AQP5, ATP2C2, CELSR1, CFAP251, CFAP263, CFAP45, CFAP52, CFAP65, CLDN4, DNAH10, DNAH6, DNAH9, FAT2, KLK11, LRRC23, LRRIQ1, MGST1, ODAD2, PLPP2, S100A14, SAXO2, SCNN1A, SYT8

Column: CTI2-13-e1485-s001.pdf-18-AGR2
Genes (24): ADGRF1, CFAP157, CFAP74, CLDN3, CLIC6, CLXN, DLEC1, DNAH11, DNAH12, DNAH5, DNAH7, DUOX1, ESRP1, FAM216B, IQANK1, LRRC46, NEK5, ODAD1, PIGR, PLCH1, SLC34A2, STK33, TMC4, VWA3A

Column: CTI2-13-e1485-s001.pdf-19-CEACAM6
Genes (11): AGR3, CDHR3, CFAP46, CFAP57, CFAP70, HECW2, ODAD4, ROPN1L, SCNN1G, TACSTD2, TMEM232
